Source: Rummagene, which extracts columns of genes from supplementary tables. Genes are given as human symbols even where the study used another organism, and not in the table's order.

Genes (1028): TXN DDX6 PROP1 ANKRD12 DLD HERC4 DNAJB7 NLK TNKS2 THBS2 ANKRD35 SEL1L2 COL4A3 BARD1 SERPINB1 UBE2M DNAJB11 BIRC6 CLK4 NEK6 TRIM2 FBXW8 PRKACA NKX2-5 PDIA3 RAB12 FEN1 POLR1B DNAJB6 PPIH JMJD8 DIDO1 KCNG1 COL3A1 UBE2F TAOK1 ANKS3 VENTX POLB UBE2T RAB10 COL4A1 RNF114 BARHL1 RRM1 FBXW12 ERP44 FBXO30 UBE2G2 FBXO33 DMAC2 ANKDD1A RAB43 HSPA5 NID2 GBX2 NME1-NME2 DNAJC6 ZBTB33 HOXD13 MNX1 ABTB2 SERPINB10 GSK3B ANK1 ESPNL NMT2 CDKL2 STK3 KLHL28 NUDT3 NEK1 TANC2 TNNI3K PRKRA NMT1 ANKRD31 MARK4 KLHL23 LNX2 ZMYND10 USP32 PPIG KLHL26 COP1 C1QC FBXO42 SCUBE3 RAB37 AURKA TRMT2B PAK1 RNFT1 SERPINB7 KRTAP10-4 COL25A1 ESPN MARK3 FBXO3 ECT2L PEBP4 USP15 KRTAP4-11 DNAJC5G GLRX3 TSC22D1 RAB9B LONRF3 CASKIN2 MAPK1 RAB6B SERPINC1 KRTAP4-2 RAB14 MAPK13 STOM HOXA11 EVX1 ANKDD1B CAMK1 CDK10 FBXL19 COL5A1 KLHL1 FUT9 RAB19 RAB4B RHOBTB3 ACHE PPM1G TNKS PITX2 SSUH2 NKX1-2 GLRX5 ABCC1 ANKRD6 ABCC11 DUSP6 DNAJC25-GNG10 RAB3B ANKMY1 HSPA8 AURKC EMILIN1 GIT2 DNAJB9 SETDB1 RHOBTB1 POLR2F RAB30 GBX1 HOXC10 ZFYVE16 WDSUB1 EIF4A3 ZBTB37 ATAD2B UXS1 MAPK10 MTFP1 HOXB1 SAMD15 DNAJA3 TLX2 USP6 PPM1L SGK1 LHX4 CDK7 NELL1 SLX1A RUVBL1 KCNA2 ANKRD50 FBXO36 NPR2 POLR2E FBXW7 ASNS POLD1 HOXD3 ZC3H13 DNAJC5B COL23A1 CDK18 CLK1 C1QTNF3 ANK3 FBXO28 ZFYVE21 FBXL14 BTRC UBE2D1 DLL3 HOXB2 AMELX STAB1 FBXL22 STK33 KRTAP9-4 RNF151 KRTAP10-12 DUSP19 UBE2L3 PEDS1 DNAJC17 COQ3 COL6A5 KLHL22 EIF1 FBXL7 KBTBD3 CDK20 UBE2D3 PPP1R12C LHX6 SRRM5 GFPT1 RUFY2 POLR2J ASB9 HOXA5 POLR2J3 MARCO NELL2 PNKP NEK2 SEC63 UBE2E3 KDM2A RFC3 POLR3A UAP1L1 PAX6 FAT4 NOTCH3 UBE2K WRNIP1 MICAL2 MSR1 COL5A2 RIT1 KIDINS220 CES4A ANKRD65 RAB41 PRKACB MAPK3 PEX1 NPR1 COLGALT2 PPM1E NKX2-1 UBE2V1 DHFR PSMC5 HMX3 EIF1B FBXO44 FBXL20 RAB5B LBX1 REV3L HOXD1 RAB33B CDKL5 ANKRD53 KCTD7 BPGM FBLN2 DMBX1 KMT5C RIMS1 RNF181 ALX1 DBX2 RPS6KA3 COL2A1 KMO CHEK2 EMILIN2 RPGR DYRK4 FGD2 EMX1 DHX35 DNAJC7 MARK1 RAX2 UBE2I STK26 YME1L1 TRIM35 COL6A6 HOXB6 HOXC6 HOXC4 MARK2 RALB THBS3 RAB23 PRKAA2 COL8A2 HOXC8 CERCAM PNPLA5 KCTD2 ADGRL4 COL1A1 USP5 KLHL17 DHX15 DNAJC1 SQLE BARX2 XRN2 DNAJC27 NPNT KCTD17 LHX9 RARS1 CYB5A KRTAP4-8 COL5A3 PPIL6 AFG2B TYMS RAB4A JMJD7 UBASH3A RANBP2 POLR3B KLHL7 ABHD13 EIF4A2 KLHL8 SMYD3 ANKRD23 POLL PLEKHF2 ANKRD44 ADPRH RAB21 CILK1 ANP32E HOXA13 TOP2B FEM1C EEA1 RNF111 NME6 DAPK1 KBTBD2 DDX1 MAPK9 SCAF4 MDN1 DCLK1 RAB42 KATNAL2 TXNDC5 NEK7 NOTCH4 LONP2 ZBTB21 DNAJC30 FYCO1 DYRK3 UBE2E1 KCNA1 PAK2 NT5M COLQ CYP4A11 MAPK12 ABHD17C COL1A2 DNAJC9 LIPE PSMC3 DDX39A EGFL6 DHX38 KATNA1 KCNC1 SPOPL C1QTNF2 RAB31 CDK17 DNAJC22 ALX4 RAB25 LRRCC1 RAB15 HSPH1 PRP4K SMARCA5 YARS1 PAK3 FANK1 GFER CAMK2D MICAL1 TM7SF2 FBXO11 SHOX RARS2 MYO16 CDX2 EIF4A1 TOPORS NKX6-2 SUSD1 ANKMY2 LRP2BP CYB5B RAB39A ANK2 TENM4 EGF NEK5 DNAJC18 MAPK11 GTPBP1 TRIM39-RPP21 HSPA1L MCPH1 KCTD3 CAMK2G PRPF38B CAMK4 DLX5 USP31 PSMC4 C1QTNF6 ANKRD16 AMELY SERPINB13 RFC1 ETFDH DLX4 SIK3 DNAJC28 RAB17 RAB3D HOXB4 KRTAP1-3 FBXW4 RFC5 TRIM10 NID1 RAB27B USP43 CDK6 GSX1 KCNG4 CDK16 HOXD9 FBXO7 LBR FA2H COL4A2 CDK11B NEK3 HMX2 CDK1 SMYD2 AHCY TRMT2A COL13A1 EN2 BCS1L ZBTB9 FBXO6 UBE2O USP16 TLX3 TRPA1 CAMK1D KRTAP10-1 UBE2NL CDX4 NKTR DNAJC8 TK1 GFPT2 CDK2 KRTAP12-2 COL7A1 CCNF KRTAP4-6 TRIM50 GAK TXNDC8 RAB18 MAPK14 KCTD13 FBXO16 TMX3 FMO1 NKX1-1 KCTD18 DDX39B BRCA1 UBTF FBXO46 KRTAP4-9 STK36 GTF2B STAU2 UBE2G1 MIB1 PPP1R12A TANC1 ZFHX3 UBE2U ANKS1A COL6A3 PDCD2 NUAK1 RRM2 CELSR2 PSMC1 RNF125 CTHRC1 KLHL15 RAB2B COL28A1 LRGUK COL11A2 POLR2L LONP1 EXD2 STAB2 THBS1 DNAJC21 CDK13 ALKBH7 RAX UBE2B COL19A1 ADGRE1 MAP3K7 COL24A1 DUSP22 GLDN TXNL1 TRMT5 COL4A4 HOXB8 PRRX1 SFTPD RNF141 TNC KCNA10 DHX16 UMOD CDC34 MICAL3 LNX1 TJP2 FEM1B P4HA2 PDIA5 CDK15 UNCX ANKRD49 DNAJC15 PSMC2 SVEP1 HOXA3 FBXW5 ANKRD29 TRIM4 DDX19B PHOX2B TSPYL2 PLOD2 NME7 KRTAP4-4 NFKBIA UBE2N COL6A1 DGKK PPP1R27 ANKRD26 MTMR4 ZFYVE28 BCOR C1QB ANKEF1 CWC22 HMX1 TARBP2 PEX10 PCGF1 GNPNAT1 KCNA3 NUAK2 BSX GTPBP2 CYB5D1 KCND3 UBE2D2 NKX2-6 HOXA6 AIFM3 RECQL CLK2 MTPN ANKRD36 KRTAP10-5 DCLK3 PRKAA1 VCP BARHL2 RNF14 KRTAP10-11 TENM3 KLHL18 POLR1A HOXD8 EN1 COL9A3 YTHDC2 HOXA10 SRPK2 SACS DROSHA DHX57 DMAC2L RBM15 RAB7B HOXB3 DDX19A BRSK1 P4HB COL11A1 RAB3C KLHL20 RAB22A SCUBE1 UBE2C OTOL1 TOP2A EIF4E3 TLX1 CDK4 SCUBE2 NPHS2 RNF115 PYROXD2 GABPB2 DNAJB8 USP11 VSX1 ZMYND19 GLRX CRX NKX2-4 KLHL32 USP45 RAB7A RAB8A MAPK15 RNF126 DNAJA2 VCAN KCND1 PRKX RAB5A RNASEH1 MSX2 ABHD17B TRIM65 OXSR1 ISX JMJD4 UBE2Z SKP2 STK24 GSC TXK COL17A1 COL4A6 ASB2 CASKIN1 RAB38 NKX2-3 MARS1 DNAJC4 PDPR SPAG7 TGS1 MEOX2 SMYD5 PPOX FBXO24 DNAJA1 UBE2S DRGX HLX C1QTNF1 RUFY1 NME3 FBXL12 FBXL5 DELE1 TYW5 PNCK RIOX2 FBXO34 LHX8 RAB11B DNAJC10 ABHD12B POLR2A NSF DNAJC19 PDX1 ANKK1 STK4 HOXD10 WDFY3 UBE2E2 NVL FPGT-TNNI3K MTMR3 DNAJB4 ABHD17A MAP3K20 KCTD21 STOML3 RNASEL DLX1 INVS RAB5C UBE2A RAB1A KCTD5 FBN3 NME4 ZFYVE1 ATAD2 SIK1 SERPINB11 ZBTB14 HSPA13 FBXO9 RAB2A P4HTM PLOD3 HOXC11 PIKFYVE COL9A2 HSPA14 FBXO48 RNF166 ZMYND12 FBXW11 HSPA2 WRN COL15A1 ANKRD54 PECR KLHL2 SHKBP1 COLEC11 DNAJB12 SNRK SRPK3 PPP1R16B USP4 DNAJC14 HSPA4 DNAJC3 RIPK4 KRTAP9-8 CARS1 HOXB7 PSMC6 FBXL13 USP19 DNAJC12 TDRD1 CARS2 DHRS11 HOXA9 DHRS4 SUOX KDM8 UAP1 RAB8B DDX59 NEIL1 COL8A1 PFKFB1 MGMT RUVBL2 ANKHD1 HOXA7 MIB2 FBXO4 BRSK2 PPP1R16A SHOX2 NEK4 UBE2L5 PPIE TRIM39 EVX2 FMO5 ANKRD17 PPP1R12B FBXO17 PCF11 DNAJB14 GCNA USP36 DLX2 CDK5 POLR1H FOXRED2 KANK1 SNAP47 KLHL30 ANKRD27 AFG2A DNAJB1 RAB29 DNAJC2 HSPA9 EMX2 KRTAP5-5 LONRF2 CTTNBP2 TONSL STYX SMYD4 PLOD1 RALA PDIA4 RNFT2 POFUT4 RAB27A BLM RAI14 GLUL MELK ZMYND11 TP53BP2 PLD2 HACE1 COL21A1 CAMK2A LHX2 TNFAIP1 PRRX2 HSPA4L RNF133 HOXC12 RHOXF1 RPP21 ATAD1 ASB8 COL6A2 RAD51 RAB13 RAB3A RAB35 UNG HIF1AN DBX1 RP1L1 TNR EHMT1 FBXL6 OTX1 KRTAP9-9 COL22A1 ANKS1B PPID FBXO15 CDIN1 NOBOX CAMK2B MAK CHSY3 UBE2D4 UBE2W DNAJC16 DNAJC13 NME2 ASB3 KDM2B COL10A1 PHOX2A RASEF STK25 EMID1 C1QTNF9B ABCB11 DNAJC11 VPS4B WDR33 HOXD4 FBH1 CHDH CDKL4 UBE2R2 GPD2 RAB39B HOXA4 SRPK1 DHCR7 DNAJB2 COL18A1 ANKS6 ANKRD1 PAX3 DNAJA4 RFC2 TGDS C1QTNF9 RAB26 COL20A1 PFKFB2 KLHL5 NME1 KRTAP9-2 GABPB1 DICER1 RHOBTB2 FBXL2 PPIC TRIM3 UBE2J1 RAB9A ULK1 PPM1A CAMK1G SPG7 DNAJB13 PPIF HGS FRK ANKRD52 EIF2AK2 NT5C ILK FBXL17 POLR2B CDC123 ADIPOQ THNSL1 ANKRD2 TG GIPC3 ASB13 RAB1B COL27A1 TRIM26 ASB14 COL16A1 ANKRA2 PSMD10 OTX2 ENC1 C1QA ANKRD11 LHX1 ZBTB49 SCAF11 UBE2L6 KDM1A NME5 DYRK2 HSPA6 RFC4 RECQL5 FBXO45 COLGALT1 RAB11A CDKL1 MOK SH3RF2 COL9A1 CDK11A TRIM11 HHEX NKX3-1 TRIM31 MAPK7 CDK3 EHMT2 KLHL14 CDK14 ILKAP TCERG1 MIXL1 ZFYVE19 AFG3L2 CDK12 DNAJB5 UBE2J2 ANKRD28 HSPA1A HOXA2 C1QTNF8 NKX3-2 SMYD1 COL4A5 DNAJC24 BCL3 ANKRD39 RRM2B ULK3 FEM1A DHX8 APOD ALX3 C1QTNF5 DNAJC5 ANKRD7 ANKFY1 RECQL4 PEX6
Column: 41598_2022_21197_MOESM10_ESM.csv--Table_9S_The_overlap_hits_from_both_BLASTs
Caption: 1031 human genes and their corresponding mimiviral sequences were organized and presented (Supplementary Table **9S**)  Supplementary Table S9

Genes (1228): HMGXB3 STAU2 MAPK10 NEK2 JMJD7 FBXO34 LONRF2 JMJD8 RNF114 RHOBTB1 RAB37 NOTCH4 EFEMP1 SERPINB13 EN2 RAB13 FBXO7 EP300 PPP1R12B CDKL1 CDK6 LRRCC1 UBE2V1 ERP44 ANKDD1B TXNL1 RHOBTB3 COL21A1 KLHL26 UBE2N DNER KBTBD3 LBR KCNA1 CDK10 DNAJB11 PYROXD2 LIPE COL5A2 TRMT2A COL4A6 COL1A1 EVX2 USP21 DNAJC22 RAB5C ANKRA2 KRTAP10-4 TNKS ANKRD17 UBE2R2 EI24 CARS2 FAT4 CILK1 CDKL4 CDKL5 NKX3-2 VCP FBXO46 COL16A1 CELSR2 PAK3 DNAJC2 CAMK1G TNXB POLR3A CDK14 RNFT1 HMX1 GBX2 RRM2 KBTBD6 TCEA3 TM7SF2 UBE2E3 REST PHOX2A RNF125 TRIM65 CDK12 TNKS2 DLX2 DHX38 KRTAP9-9 ANK1 RAB25 DHX57 CDK17 RAX2 FBXO45 FBXL20 DNAJC25-GNG10 HSPA2 FBXO10 KLHL20 KRTAP10-8 NPHS2 DRGX SRPK3 ANKRD50 ESPNL KRTAP10-5 HSPA8 DNAJA1 DDX59 KLHL27 HOXC6 ZAN JMJD4 STK33 ITSN2 HMCN2 SUSD1 HSDL1 DNAJC12 NMT1 GLDN ANKDD1A KLHL23 RXRG CDK11B PEX10 MARK3 FBXO9 STK36 PLEKHF2 RIOX2 RAB8B USP31 SAMHD1 RAB4A POLR1A SERPINB11 RAB29 RERE TRIM39-RPP21 NELL1 PIKFYVE GIT2 PRG4 USP45 CERCAM HMGB4 DNAJA4 ZFYVE21 UBE2Z MYO15B STOML3 KDM2A HOXD13 ANKRD2 BCS1L CARS1 UBASH3B COL25A1 SEL1L2 HMX3 AMELY UBE2D4 RPP21 PPIF TOP2B COL9A1 POLR2F ABHD13 TTF2 ABCA5 DNAJC17 HMX2 KRTAP12-2 DHX35 KRTAP9-1 BUD23 TSPYL2 FBN3 HMGB3 CYB5R4 PSMC6 FBXO36 DNAJC11 LNX2 DHFR CES4A UBE2M PFKFB1 CHSY3 HERC4 FBXO11 CDK1 NME1-NME2 RAB19 BRSK2 ADPRH EMILIN1 SIK3 COL22A1 RAD54B CDC123 RACK1 VSX1 RAI14 MAK C1QTNF2 DNAJC21 MARCO NID2 POLR2J PDIA3 C1QTNF6 SHOX LBX1 SQLE KDM1A RAB9A FBXL7 TARBP2 KANK1 MEOX1 FBXW11 ASB14 ANKRD49 TAOK1 KCNC1 ABCB11 CDKL2 SERPINB7 RAB39A ATAD1 TP53BP2 HOXA13 MAPK14 SPG7 FBXO3 UAP1 ABCC5 WDSUB1 SCAF11 PLOD1 STK3 LONP2 FBXL22 TRPA1 RAB42 OXSR1 RAB12 PPM1A SPOP ILKAP NANOG FUT9 TRIP12 LRFN5 ZFYVE16 CHD1 TNR ANKRD53 HSD11B1 XRN2 SLX1A KDM2B GTPBP1 N4BP2L1 KRTAP10-9 PRKAA2 BPGM MAPK1 PDIA4 C1QTNF9B UTY DNAJC27 PPP1R16B SETX GLRX5 EXD2 PEX6 KLHL22 KRTAP4-3 DNAJC19 TOPORS SSUH2 TK1 RAB15 EMID1 ULK1 MAPK9 ZMYND11 ESX1 LRP2BP HSPA1L EGF ANKMY2 KCNA4 PDCD2 P4HB NSF EIF4A2 KLHL32 LRRC9 RAB23 C1QTNF3 AMELX FBXL13 PAK1 TRMT2B KCTD13 LHX8 RECQL4 PRKAA1 PFKFB4 KLHL7 KCTD21 DNAJB9 TSC22D1 NPR1 FBXO28 RPGR UBTF POLR2A UBE2A KRTAP4-11 CDK16 BLM HYOU1 STK24 LRRD1 RALA REV3L RAB2A POLM FEM1C BTBD3 KATNAL2 STK26 TRIM11 DBX1 HOXD8 DNAJC24 CAMK4 SUOX NME1 DHX8 MDN1 CTHRC1 PPM1L PRP4K TRIM3 NPR2 DHCR7 PPIL6 FYCO1 KLC3 MEGF8 PRRX1 ZC3H13 HOXA9 ANKRD1 MTMR3 PPM1G GFPT1 NEIL1 MST1 DNAJC5G ULK3 PPID HOXA2 GNL1 PPP1R12A SAT2 MSH3 OSBPL8 PPP1R12C FBN1 BRD3 PPIG CLASP1 KCTD10 RUFY1 UBE2B NMT2 HOXA3 ANKS3 COL6A2 BARHL1 TJP2 HSPA1A NKX2-5 XPC LONRF3 PLOD3 RAB7B ARID1B CASKIN2 KLHL9 MICAL3 RAD51 EGFL6 KCNA2 PAK2 ABCC4 SLIT2 ZFYVE28 ABHD17B CAMK2A AFG3L2 GABPB1 ANKK1 TENM4 CDK11A HOXA4 COL8A1 NOBOX SIK1 PDIA5 DDX3Y DNAJC28 CLK1 HSPA14 FEN1 EMILIN2 UBE2F PLD1 MARVELD3 FBXL12 RFC5 RAB11B HOXC8 RAB8A FBXL17 CHEK2 CFTR ADGRL4 DDX17 HESX1 HSPA4L POLR2J3 HSPA4 PPIH CDC34 CDX4 THBS2 RAB1B FMO3 C1QTNF5 SHKBP1 CDK2 COL20A1 UBE2J2 LHX1 KIDINS220 KCNN1 NUDT6 NT5M GAK RAB27A FBXL14 CDK13 BIRC6 RAB11A RAB3C KDM8 LRGUK FBXO15 ANKRD29 ANKRD65 DLL3 KRTAP4-7 FBXO42 KRTAP4-8 UMOD RIT1 NKX1-1 DNALI1 BRSK1 TYW5 UBE2J1 HMGB1 PSMC3 DNAJB8 KCND1 RECQL5 ZBTB21 HGS KLHL30 PODNL1 PLEKHF1 COL4A4 DUSP22 RAB3A MEOX2 CLK2 FBXO24 NELL2 SMYD3 TANC1 ANKS6 NANOGP8 RNF151 TYMS MIB1 EIF2AK2 RNF126 STK25 SFTPD RRM1 RUVBL2 ZBTB46 DCLK3 KRTAP4-6 PRKRA DNAJC6 UBE2E2 DYRK4 DDX6 RAB31 RAB22A MOK HOXD4 RAB17 ZBTB37 DBX2 C1QTNF1 FBXO6 C1QC TOP2A GLRX ABTB2 YARS1 RAB18 ETFDH POLR2E KCNA3 KRTAP10-7 ABCC10 FBXO44 COLEC11 COL6A5 NCOA2 PCGF1 DNAJC15 NISCH CHDH TCERG1 ANKRD28 USP43 NUDT1 DICER1 PNPLA5 COLGALT1 UBE2D1 NKTR DYRK3 BARX2 ZNF318 VTI1B DNAJB2 ATRX COL6A6 ASB9 LRCH4 FMO1 PNKP COL11A2 ZMYND10 SCUBE2 ANKFY1 KRTAP9-6 ALKBH7 ADIPOQ CDIN1 COL23A1 SP100 ANKRD44 FMO5 KRTAP10-6 RDH14 KCNA5 SUPT5H DMP1 HMG20B DUSP6 VCAN DAPK1 DNAJC18 HSPA5 ANKS1A POLB FBXL5 SNAP47 RAB30 ATP6V1G1 ANKEF1 SCUBE1 USP16 MARK2 KMT5C CDK4 FBXO16 COL7A1 MARK1 DNAJC13 ENC1 SETDB1 ABCC9 ECT2L COL9A2 HMGB2 SMYD5 CC2D2B RRM2B PITX2 NEFH HMGXB4 RNFT2 PHOX2B KLHL17 SLC25A1 UBE2S UBTFL1 NDUFAF5 MAPK13 RUFY2 HSPA6 DHRS4 PNCK ZBTB9 GSK3B KRTAP4-4 GBX1 MIXL1 ANKRD11 WRN FBXW7 HOXC4 MAPK3 ZMYND12 HLTF HOXA1 PITX1 PEDS1 FBXW12 RIMS1 COL11A1 HOXA11 WDR33 BCL3 UNCX NPNT DNAJB5 RAB4B PSMC1 DYRK2 KRTAP9-2 RNASEL PPP1R16A COL27A1 DNAJC1 FBXW8 RAB43 PSMC2 TLX2 KCTD5 SRPK1 DNAJC8 PLD2 MYO16 GSC ABHD12 COP1 TLX3 WDFY3 GFER KRTAP9-7 ZFHX3 RALB NUDT3 USP15 RAB3D RUVBL1 SMYD1 RAB21 FEM1B USP11 DNAJC7 KMO THOC2 PECR ANKRD31 EHMT2 NKX1-2 EHMT1 COL19A1 ANKMY1 C1QB TOX2 ANKRD6 FBXO22 EN1 DNAJA2 TRIM35 KRTAP4-9 USP32 UBE2D2 GTF2B TXNDC5 TXNDC8 KLHL14 HOXB8 THBS1 RHOXF1 MTG2 VENTX TNFAIP1 RPS6KA3 UBE2NL COL28A1 SLC25A10 SMARCA5 ASB2 NEK4 COL4A2 KCND3 KRTAP5-5 NVL UBE2D3 THNSL1 DNAJB13 PPOX MCPH1 DNAJB14 UBE2L6 CAMK1 ZMYND19 COL4A1 RECQL RANBP2 NEK6 RAB27B RFC1 HOXA10 TRIM2 FBXO33 EIF1 PRRX2 GCNA GABPB2 STAB1 POLD1 HOXB4 SERPINC1 PDPR RAB35 FBXW5 ESPN RAB41 MACF1 DDX1 ABCC11 CCNF ANKRD39 ADGRE1 GNPNAT1 MAP3K7 UBE2G1 ILK HMG20A BRD4 SGK1 COL18A1 ATP6V1G3 TRIM31 RAB39B COQ3 NME2 AURKA LNX1 KBTBD2 ASPH RNF14 LHX4 HOXB7 UNG ZBTB14 TFAM SPOPL DCLK1 TCEA2 TONSL HLX USP29 ANK3 KRTAP10-1 ATAD2 DHRS11 THBS3 FBXL2 KCTD18 ATAD2B SACS ANKRD27 NEK7 ANKS1B KCTD3 ABHD17A DNAJC9 ZFYVE19 CYB5D1 RNF166 SMARCA4 PSMC4 YME1L1 SACK1D KLHL28 SCUBE3 ABCC3 EIF4A3 UBASH3A CDK7 MSX2 GLRX3 MRE11 UBE2O NUDT15 ACHE PAX6 RBM46 POLR2I DDX19A PRPF38B ATP6V1H KCTD17 NNMT XAF1 HOXB2 PPP1R27 DNAJA3 RAB5B KATNA1 ANKRD35 TRMT5 AFG2B EIF4A1 COL9A3 TRIM10 RAB10 ALX4 ABHD17C KRTAP4-1 DNAJC5B MNX1 AURKC HSPA9 ALX1 USP6 ASNS C1QA NKX3-1 EVX1 LTBP1 PRKACA POFUT4 DHX15 DNAJC14 HOXA5 GTPBP2 KLHL5 PPM1E DNAJB6 DNAJB4 EIF4E3 KRTAP1-3 HOXA7 LHX2 POLL SEL1L3 ANKRD16 FOXRED2 COL2A1 FANK1 ASB13 MAP3K20 RNF111 LRRC56 NKX2-1 CRX COL6A1 KLHL8 DUSP19 TRIM4 RAB38 RAB7A CDX2 NID1 USP4 DNAJB12 RAB14 MELK HHEX CDK20 KRTAP12-4 UXS1 SHOX2 ZFYVE1 TENM3 RFC4 KCTD7 KRTAP10-12 FBXO41 BARD1 COL1A2 STYX PSMD10 CYP4A11 FBXL6 KRTAP9-8 KCTD2 GPD2 COL6A3 KDM6B SKP2 PFKFB2 CYB5A ANK2 ZNFX1 CDK15 DNAJC5 RAB6B CAMK1D RAB33B USP19 ASB8 ZNF292 NME5 KDM6A CAMK2G DGKK FA2H DHX33 HOXD1 ASB3 TNC ABCC6 USP8 TRIP13 ERCC5 SEC63 APOD SPATA31H1 HIF1AN TXK DNAJC30 DNAJB7 CAMK2B LHX9 BRD2 NME8 TRIM73 EEA1 DNAJB1 UBE2L5 HOXD10 COL10A1 ANKRD36 DDX24 DIDO1 DLX4 RHOBTB2 CTTNBP2 FBXO30 RNF133 RBM15 COLGALT2 RARS1 DDX19B RNF141 FBH1 NKX2-4 HOXA6 DNAJC4 BCOR RAB3B VAX1 FBN2 NME6 TGDS RAX SAMD15 SETD7 DMBX1 LONP1 POLR1H TNNI3K GSX1 ERICH3 ANKHD1 USP33 SH3RF2 UBE2K PROP1 HOXB1 ABHD12B STAB2 FPGT-TNNI3K MAPK12 P4HA2 ALKBH8 DDX39A HOXC10 FBLN2 PEX1 LSG1 DDX43 GIPC3 DLX1 DDX39B OTX1 HOXD3 IGHMBP2 POLR1B PPIC ANKRD23 KLHL13 PLOD2 ANKRD12 MAPK15 RFC3 NKX2-3 PRKX KRTAP10-11 TRIM39 MTPN NLK GLUL UBE2U UBE2E1 NEK1 YTHDC2 KRTAP9-4 POLR2B TLX1 MARS1 HOXC12 NME4 MTFP1 FBXO17 C1QTNF9 UAP1L1 NME3 HACE1 AHCY MAPK7 UBE2W POLR2L SVEP1 CDK18 COL4A5 SRPK2 RASEF SMYD2 MYO10 PDX1 INVS VPS4B ANKRD54 CAMK2D FEM1A DELE1 COL17A1 TXN ISX EIF1B MICAL2 USP40 MARK4 PSMC5 CWC22 DROSHA NKX2-6 STOM PRKACB KCNG4 LEO1 ALKBH4 TGS1 TDRD1 NAV2 RP1L1 DMAC2L HSPH1 ABCC12 COL5A3 SERPINE2 SCAF4 UBE2G2 ZBTB49 FDXR CASKIN1 SERPINI1 EMX2 DNAJC16 MGMT KRTAP4-2 LAMC3 UBE2I USP5 KMT5B NME7 RNF181 ABCC8 RAB5A COL24A1 PAX7 MIB2 ANKRD7 HOXD9 RAB2B FBXW4 ALX3 TANC2 CDK5 KBTBD7 LHX6 SERPINB1 FBXL19 RFC2 SMYD4 RNF115 KCNA10 PPIE TRIM26 COLQ WRNIP1 GFPT2 OTX2 NT5C NEK5 AIFM3 LDLRAP1 CDK3 TRIM50 COL13A1 ABCC1 COL3A1 FRK MAPK11 HOXC11 AFG2A BRDT LOC100996750 DDX3X KRTAP10-3 TCEA1 NOTCH3 NKX6-2 MTMR4 KLHL3 CYB5B CCDC186 SERPINB10 DHX16 ABCC2 PAX3 DLD BTRC DHX9 COL4A3 ANKRD26 KLHL15 POLR3B TMX3 KLHL18 COL5A1 ERCC6L2 ANP32E MSR1 FGD2 CLK4 BARHL2 UBE2C SRRM5 NEK3 SPAG7 BSX DMAC2 COL15A1 PEBP4 HOXB6 OTOL1 NUAK1 EMX1 STK4 KLHL1 P4HTM NUAK2 PCF11 PDIA6 UBE2T FBXO48 RAB1A RNASEH1 DLX5 RIPK4 TG ZBTB33 COL8A2 ANKRD52 HOXB3 KLHL2 FBXO4 DNTT C1QTNF8 KCNG1 BRCA1 EIF2B5 PHF3 DNAJC10 RAB9B HSPA13 NFKBIA MICAL1 DLX3 RAB26 SNRK PBRM1 DNAJC3 USP36 RARS2 UBE2L3
Column: 41598_2022_21197_MOESM3_ESM.csv--Unnamed_10
Caption: queries resulted in at least 1 hit with 41,521 hits in total (Supplemental Table **2S**)  Supplementary Table S2

Genes (1046): FMO1 ADPRH NME1 DHCR7 MARK3 NKX2-4 HOXB3 ZBTB14 COLQ SMYD4 KCNG4 ERP44 ANKRD26 MICAL1 CDK13 COL6A2 CDKL5 ABHD13 SLX1A TOPORS UAP1L1 COL9A2 POLL KLHL15 KLHL30 FBXW5 UBE2G2 DNAJC27 RPGR FBXO45 TENM3 FBXO44 CYB5A USP5 ANKS3 NUAK2 LNX2 ASB13 KCTD5 DNAJB2 KBTBD3 KCNG1 HSPA4L SERPINB13 FBXL12 NEK1 KBTBD6 HOXB8 EIF2AK2 NELL2 RECQL4 NUDT3 KCND1 THBS1 GBX1 REV3L CARS2 RAB33B NKX2-1 COL22A1 PPIL6 EN2 RAB5C LHX8 STK26 HSPA13 DLX5 MICAL3 DYRK4 KRTAP12-2 UBE2T CLK1 RAB1B KLHL1 DNAJC1 HOXA6 USP31 CDK18 PPIF RAB23 NSF CAMK1G DNAJA2 FEM1C BARHL1 RAB19 TLX2 NOTCH4 THNSL1 TARBP2 KLHL8 FBXL22 GSK3B FBXL6 KMO RAB2B KCNA2 FBLN2 KLHL5 NEK3 INVS FBXL2 CLK4 DNAJC15 ASB3 DNAJB9 BCL3 USP19 RAB1A HSPA2 HOXC6 CAMK4 KLHL28 ZFHX3 KRTAP5-5 MARCO COL11A2 DCLK3 P4HTM BARX2 COL1A1 OTOL1 PEBP4 CAMK2D TOP2B HSPH1 EIF4A2 NEK6 MOK PNCK EIF1 MAP3K7 KRTAP10-12 RNF14 RFC3 KRTAP4-2 ESPN DLX1 PSMC1 TXNDC5 RUVBL1 RAB29 DNAJB5 PDIA5 MAPK14 FEN1 FBXW12 UBE2C TAOK1 DNAJB6 FBXO24 UBE2E2 ANKRD31 DHX16 DNAJC5 CYP4A11 EIF4A1 HMX2 FBXW4 ZFYVE28 FBXL13 POLR2B EMX1 GIT2 VENTX PDPR KRTAP9-9 SQLE PNPLA5 KDM1A LBR FBXL19 PAK1 FBXO46 SMYD1 KRTAP4-8 ZMYND12 CDK5 RAB6B WRN UNG UMOD PAK2 PAX6 RASEF PRKAA2 KRTAP10-5 ZBTB21 FBXO33 EVX2 NMT2 PRPF38B GABPB1 SETDB1 ISX BTRC MSX2 DHFR KRTAP4-11 CDK7 SAMHD1 P4HB RHOBTB1 FA2H POFUT4 YTHDC2 TGDS RAB10 CDKL4 KLHL20 HMX3 PLD2 COL1A2 DMAC2L TRIM10 MARK2 AFG3L2 GFPT2 HOXC11 KLHL9 LHX4 DDX39A GLDN RP1L1 FBXO48 PDCD2 GABPB2 SMYD2 PHOX2A EIF1B RAB39A RRM1 PRKX NMT1 DNAJC6 DAPK1 BSX RAB9B FAT4 SPOPL DNAJC17 GPD2 RAI14 GTF2B MAPK12 TM7SF2 HOXC8 SRPK2 NPNT TK1 SUSD1 CAMK1D GLRX UBE2R2 DMAC2 ANKS6 HGS OTX2 P4HA2 DGKK TCERG1 DNAJB14 DYRK3 ABCB11 TRIM50 HMX1 PLOD3 KCTD21 UBE2B ANK2 CDC34 CARS1 EMILIN1 FBXL20 TRIM3 C1QTNF8 COL2A1 TRIM2 NME2 EGF COL4A3 DNAJC14 LONRF3 UAP1 MAK BLM EXD2 ABHD17B NVL ADGRL4 NID2 KDM2B FBXW7 ASB8 STK4 TANC2 ANKRD44 KCTD18 HOXB2 HOXD9 GLRX3 PPM1E HSPA8 AFG2A KCTD13 PPP1R12B BIRC6 TNKS ANKRD28 FBXO6 DDX59 KBTBD7 UBE2Z SMYD5 COLGALT2 PCGF1 HOXD1 NME7 PECR RAB11B USP16 SRRM5 DNAJC13 ANKS1A ILK USP4 FUT9 HOXC10 LONRF2 APOD USP32 DLD FPGT-TNNI3K CWC22 DNAJB8 ANKRD23 TRIM35 RNF111 AURKC KCTD3 USP21 DNAJC30 SERPINC1 HOXA13 MDN1 ANKRD50 TNKS2 PRKRA OTX1 COL4A4 ABHD17A RIT1 FBXW11 NPR1 DNAJA4 RARS2 C1QTNF2 ANKFY1 RAB3A KLHL27 MICAL2 ANK1 EMID1 POLR2A PFKFB1 RIMS1 CHSY3 NKTR CDK2 TNNI3K ZFYVE19 RFC5 COL15A1 HOXA4 RAB39B BRCA1 RAB8A NKX6-2 DNAJC19 HSPA4 NEK5 NPHS2 MTPN FBXW8 FBXL7 CAMK2A PEX10 UBE2D4 KRTAP4-9 BARD1 ZNF318 MARK1 EVX1 MAPK13 ANKHD1 PEX6 SERPINB1 C1QTNF5 ASB2 UBE2S TXK ETFDH COL25A1 UBE2N NOBOX MIB1 GAK CLK2 RAB5A FRK PPP1R16A COP1 NEK4 STK24 GLRX5 NKX2-6 RNF126 ATAD2 FBXL5 STK33 RECQL5 ANKRD6 LRRCC1 COQ3 ANKRD11 ATAD1 RIPK4 ASB14 COL11A1 ZBTB37 CDK10 GBX2 POLR2J UBE2L6 DNAJC22 MCPH1 NPR2 ANK3 USP36 COL17A1 FBXO28 NOTCH3 CAMK2G SIK1 RNFT2 SCUBE1 NAV2 UBE2J1 KCND3 RANBP2 HHEX DNAJC11 RNF166 ESX1 HOXA11 RAX2 CELSR2 LHX6 USP6 TSC22D1 TENM4 RAB25 GFPT1 GFER FGD2 UBE2E1 AFG2B KRTAP4-6 DNAJC2 RAB43 LHX2 DNAJC16 POLR2F CDX4 UBTF PRRX2 JMJD4 TRMT2A SSUH2 HOXC4 PPP1R16B ANKRD2 UBE2F FBXL17 TLX1 CDK1 LRP2BP MIB2 NME1-NME2 COL16A1 SERPINB10 HOXC12 CDX2 POLR3B PSMC3 RAB3C RNFT1 RAB27A YARS1 HOXA2 LNX1 TYW5 TRIM31 HERC4 SHOX SPG7 DNAJB12 FBXO30 PFKFB2 RNF133 RNF114 RAB22A AMELX SCUBE3 PLOD2 MAPK7 TP53BP2 NID1 TJP2 DHX15 EEA1 UBE2J2 KLHL18 SPOP KCNA1 EGFL6 RALB FYCO1 RAB12 PAX3 RAB31 UBE2E3 DYRK2 ZMYND11 RUFY1 DNAJC12 TRIM4 DDX1 GSC ANKRD35 AHCY PEDS1 ZMYND19 COL9A3 DNAJC10 ENC1 HOXB6 DUSP19 STOML3 FBXO3 VPS4B DRGX DNAJC3 RAB2A DDX39B PPP1R27 KATNAL2 LIPE DBX2 CDIN1 XRN2 COL27A1 COLEC11 GTPBP2 HSPA14 STK3 EIF4A3 UBE2V1 ASB9 COL20A1 RAB7B WDR33 TNC POLR2L PRKACB PDX1 DNAJB11 COL10A1 RAB8B UBE2I RHOBTB2 TXNDC8 STOM PPM1G ANKDD1B UBE2L5 C1QTNF6 ABHD17C DMBX1 SH3RF2 POLR3A DNALI1 USP15 DHRS11 RAD51 TANC1 MYO16 KRTAP4-4 COL18A1 GNPNAT1 ALX3 PRKACA COL8A2 ALKBH7 KRTAP10-11 TRIM39-RPP21 RNF141 SCAF11 PYROXD2 UBE2D1 NLK SCUBE2 SMYD3 ZMYND10 SMARCA5 MAPK9 COL19A1 ANKRD53 POLR1B COL7A1 RBM15 DROSHA SHKBP1 ALX1 PDIA3 STK25 KMT5C MTFP1 DMP1 C1QB RAB27B TRIM65 BRSK1 ATAD2B NELL1 FBXL14 MIXL1 DNAJB13 UBE2D2 HOXD10 POLR1H NKX1-2 LRGUK OXSR1 DICER1 STYX HOXB4 SNAP47 DCLK1 KANK1 ANKRD17 RFC2 RAB5B NKX2-5 PPIG MGMT UBE2K VCP ANKRD16 SKP2 C1QTNF9B COL4A1 DDX19B SIK3 AIFM3 ATP6V1G1 TSPYL2 RUVBL2 NME5 RRM2 CDK4 FMO5 SRPK1 SERPINB11 UBE2L3 HIF1AN NT5M TRIM26 DNAJC7 DNAJC5G FBXO15 DNAJC8 KDM2A ZFYVE21 VCAN ASNS RAB3D ZC3H13 RRM2B KRTAP9-2 COL4A6 RARS1 KRTAP10-4 CDK17 DHX57 WDFY3 BPGM KCTD2 POLB TRIM11 ANP32E CTHRC1 FANK1 SUOX COL24A1 PPOX DUSP6 GSX1 DNAJC25-GNG10 PPP1R12A KCTD7 EHMT1 CDC123 FBH1 WDSUB1 WRNIP1 KATNA1 TGS1 HOXB7 PDIA4 ANKRD1 LBX1 ZFYVE1 POLD1 DNAJC28 ANKRD65 ILKAP CDKL2 ESPNL UBE2M HOXD3 KLHL2 PEX1 TYMS MSR1 COL6A3 HSPA5 PSMC6 CAMK1 AMELY RAB15 ANKRD27 UBE2NL POLR2E ANKS1B SNRK SFTPD UBE2G1 KLHL3 RAB13 HOXB1 FBXO11 GLUL DHX8 BCS1L RUFY2 COL5A3 GCNA POLR1A ANKRD39 PITX2 BRSK2 SGK1 TXNL1 DNAJC21 CDK15 CDK16 TRIM39 POLR2J3 COL3A1 THBS3 DNAJC18 ULK1 EN1 DIDO1 RPP21 DBX1 COL4A5 DNAJC9 EMILIN2 MAPK1 YME1L1 LHX1 HSPA1A STAU2 TLX3 DNAJC24 COL21A1 ACHE MTMR4 MNX1 PRRX1 COL6A6 KLHL23 PPID CDK3 ZBTB49 PSMC5 RAB35 RPS6KA3 KCNA3 SRPK3 KLHL7 DNAJA3 HOXA10 RFC1 BRD4 DLX4 PRKAA1 ABHD12B UBE2U PPM1L ZFYVE16 DELE1 HOXD8 SERPINB7 ANKK1 HSPA1L CCNF KLHL26 COL4A2 HSPA6 DNAJB4 NME6 CHDH HOXA9 ULK3 CDK20 LHX9 TOP2A FBXO17 TG SEC63 RNF151 C1QC FBXO34 RAX EHMT2 RAB14 USP11 HLX CILK1 VSX1 GIPC3 RAB4B ANKRD7 KRTAP10-1 SACS ANKMY2 ANKRD36 NKX2-3 NME3 KRTAP9-4 BARHL2 CDK11B RAB7A RAB38 DLX2 PSMC2 RHOBTB3 NT5C PNKP C1QA PSMC4 PIKFYVE ADGRE1 CDK12 ADIPOQ STK36 RAB41 RAB11A USP45 STAB1 COLGALT1 NKX3-1 RALA MARK4 PPM1A RAB42 HOXD4 BCOR HOXA7 CDK14 CERCAM ANKRA2 ABTB2 FBN3 UXS1 CASKIN1 COL8A1 FBXO42 ZBTB9 NUAK1 COL5A1 DLL3 KCTD17 RNASEL KLHL22 COL28A1 TNFAIP1 MTMR3 SHOX2 RIOX2 ZBTB33 JMJD7 CDK11A ALX4 KCNC1 RAB30 RAB37 CAMK2B COL6A5 DUSP22 FBXO9 NEIL1 TRPA1 ANKRD29 ANKRD49 TONSL CASKIN2 ANKRD52 USP43 DHRS4 UBE2D3 PSMD10 PCF11 SMARCA4 COL5A2 MARS1 FBXO16 HOXD13 RAB21 SPAG7 EIF4E3 RNF181 CYB5D1 NKX1-1 DNAJA1 PRP4K MAPK15 RAB26 HACE1 KLHL17 MAPK10 RAB18 CYB5B FEM1B MAPK3 MAP3K20 FEM1A COL13A1 PPIE SVEP1 NEK2 FBXO36 STAB2 CES4A KRTAP1-3 RECQL DNAJB1 COL23A1 KIDINS220 PAK3 NKX3-2 UBE2W RHOXF1 TMX3 TNR CDKL1 COL6A1 DNAJB7 LONP1 DHX38 ANKEF1 COL9A1 JMJD8 ANKRD12 PLEKHF2 ANKRD54 HOXA5 HSPA9 PPIH EMX2 NME4 KLHL32 DDX19A RNF115 UNCX UBE2A FOXRED2 HOXA3 FBXO7 C1QTNF1 SEL1L2 TXN FBXO4 ANKMY1 PLOD1 BTBD3 PHF3 CTTNBP2 MEOX2 SAMD15 THBS2 LONP2 KCNA10 CRX GTPBP1 KLHL14 RNF125 CHEK2 MAPK11 ABCC11 DDX6 RAB4A RAB9A NFKBIA TRMT5 ECT2L DNAJC5B KRTAP9-8 DNAJC4 AURKA TDRD1 NEK7 UBASH3A C1QTNF9 ANKDD1A SCAF4 PHOX2B C1QTNF3 RNASEH1 RAB3B TRMT2B RAB17 UBE2O PPIC CDK6 KDM8 RFC4 PPP1R12C MELK ABCC1 PROP1 DHX35 KBTBD2
Column: 41598_2022_21197_MOESM4_ESM.csv--Unnamed_1
Caption: proteins result in at least 1 hit and 58,011 hits in total (Supplemental Table **3S**)  Supplementary Table S3

Paper: PMC9546862
